Gene lists read by software from the paper's tables and supplementary files (Rummagene). Names were converted to human gene symbols, whatever the organism studied; row order is not kept.

Genes (1907): RBBP4 SPTLC2 GBP4 ARHGEF10L API5 AKT3 RABGAP1 AURKAIP1 TRAF7 SSR1 ZDHHC2 NAPEPLD NUDT1 PLAT HLA-DQA1 INPP5K NSD3 TAF6L PTBP2 REPS1 NDUFA9 MYRF DIPK1A ASXL2 ASF1A ZNF503 SPRY1 APOBEC3G ARL4A PA2G4 IL15RA KIFAP3 TGFBR1 MBD4 TNFSF13 CTSC CLK4 LEPROTL1 MLKL KCNK5 NME1 SNX24 PTDSS1 EVI5 SF3B3 SYNRG FAM110C SCN1B SERINC5 LDAF1 LCOR ZBTB10 INTS8 SLC10A1 PPP2R2D GPN2 ARHGAP45 CSF2RB TIMD4 RPL36 ATP5F1C NOL10 MACROD1 STAT4 RIPK1 MGLL HPS6 ZDHHC7 CHTOP AARS2 FMR1 LIN7C PPM1B ATG7 GPR107 UBE2H CAMKMT NEDD9 ZNF263 SPSB3 OCRL SPINT1 GPN1 VKORC1 NUDCD1 FRY PTK2 SLFN11 CHRD TCIRG1 ATRN PAK1 ZXDC VPS35L ZNF24 KDM1B SIN3A C1D RPA3 LZTS2 TIFA FAM220A VPS13C SAP30 USP4 RASSF7 MYCBP2 RBBP9 SECISBP2L RIMKLB PANX1 KCTD5 RCSD1 PUF60 TMC5 PSMG3 TCAF2 PDGFD UCHL3 SLC7A2 STRIP1 SMARCD2 GCKR HK3 HDAC2 WDFY2 RNH1 ZFAND1 WDR5 UNG PITRM1 BRD8 PEX14 NUDT2 MUC1 NBAS SYNCRIP CCDC14 MMP14 REV1 ADAMTS9 TNFRSF10B SLC5A1 DEDD2 DDX60 PLXNB2 CD244 SRI ATP6V0B H2AC15 VCAM1 STAM ADPGK ME2 C18orf21 SIKE1 WDTC1 NRP1 GRAMD2B NDUFS8 BMI1 LIF NTAQ1 TRUB2 SETD7 FLYWCH2 JAML GIGYF2 COPS4 SEL1L3 DHX29 PDP1 LRRC42 C4BPB DNTTIP2 PPP1R7 CMTM3 HYCC1 UBE2A EFNA4 GRAMD4 U2AF1 SACM1L ENTPD6 SP100 EHF SPIC MRPL24 HUS1 ANAPC7 GTF2H3 BRD1 DMTF1 ABCD4 N4BP2L1 MGRN1 RBBP6 ADORA3 RNF122 ADAP2 SLC35C1 SYNC CDR2 ADO NSMCE2 LPIN2 PPFIBP2 ITPRIPL2 FOXJ2 SLC29A3 PIR LILRB1 MAP2K7 SRRM1 TPRKB CKLF LPCAT2 PPM1M RPLP0 XAF1 DENND11 BRAP MAGED2 ATXN7 WRAP73 SLFN5 RUBCN POP4 TEX261 PRKCA LAIR2 ALG3 CCZ1B H3C7 CNOT6 CDC42SE1 ARSB GLT8D1 ZBED5 BAG4 TYMP BTK ADCY7 BDH2 LONRF3 ECSIT EPM2AIP1 ROGDI TCAIM AIMP1 PPCS MFN2 ZBTB18 KANK1 BBS2 PAPOLA ANXA11 RAB9A CXCL6 CYB561 WASHC3 TJP2 GSKIP LDB1 MTMR4 SPPL3 RNF115 GTF2I DLC1 DEF6 ABCA2 ACP5 IL10RA INF2 SERF1A LMTK2 EMC8 PLSCR3 KAT2B URGCP TFRC USO1 TCP11L1 PSME3IP1 ETNPPL INO80D SERTAD3 MFNG GAREM1 PLA2G15 PCGF3 AK4 BTBD10 SOCS1 PRPSAP1 SCAF4 CDKN2B ITGB5 PCCA IER5L PFKP KDM1A DCTPP1 NUP155 RHOC HARS1 BRAT1 PDCD2 NFXL1 FZR1 OTUD4 PAK1IP1 USP1 SNRPD1 KBTBD2 NDUFAF1 PRRC2B ATP5MC3 HYI ANKLE2 CPNE2 ARHGAP27 KARS1 ADIRF HIKESHI ATM GATC ADAM15 PM20D2 NSUN4 RALGDS SLC16A10 CDK12 TMEM219 MEF2A HCST GALE MEST STARD3NL FUCA2 SUPT20H IL33 LRRC8D MS4A4A TGFBR3 SLC39A13 TPP2 TAF5L THSD4 CBX1 CENPW WDR45 EXOC1 TTC7B AGO2 DIS3L2 VPS13B PKHD1 GULP1 KANK2 FBXO21 GANC ILKAP SNX7 NAXD GNAZ TLR4 H3C8 TRIM56 C12orf57 ITPA SPRING1 SSBP1 MED24 CIAO3 BACC1 PRF1 PFDN6 RBP1 CBS SULF2 DLD MBNL1 MCUB ARMCX1 LYRM2 MRPS28 PPP2R5D USP24 HLA-DOA ARMC8 ADGRL2 EEF1B2 CPSF7 PKD2 CCDC28A PNPT1 RC3H1 ZNF266 ST6GALNAC4 LSM14B ZNF428 RNF138 DNAJB14 SDCBP DNAJB2 BRAF ATG4B DHX40 ARPC4 GUCD1 IFI27 PLA2G2A PEX3 H2BC9 SS18 NHP2 UPF1 ASXL1 BMPR2 NKRF CD247 OGFRL1 RYK GPS1 GSN HTRA1 NFKBID HNF4A KCTD2 IKZF1 TM6SF1 PLEK2 SLC7A1 ISG20L2 ZNF121 LILRA2 RBL2 LRIG2 ABCF2 TSEN15 SEC63 FOXA3 NPNT ACOX1 DNAJC25 MVK DNAJC5 RNASEH2A MCM7 COQ6 KDM4C RAB42 TOR1B DNPEP TMPO SRRT PSMD6 FTSJ1 MSI2 PCNX4 FGFR4 ARMCX3 NMD3 CNOT10 RPL26L1 ZFYVE19 IFI27L1 WASF2 ZNF776 GOLGA4 RABGAP1L EPHA2 SFXN3 RPP21 CDK16 PEX16 ELOVL2 RGP1 SON EPS8L3 MTFR1L COX15 MKRN1 D2HGDH PHF13 CPT2 CSNK2A1 ANKZF1 STX5 TAPT1 LYSET USP33 GCA NUBP2 TTC4 CAPNS1 C1orf54 H2AC13 CHPF2 ZNF322 LRBA METTL13 NUP62 MYOM1 ELMO1 SLC7A7 ACAP1 LRIF1 SDHAF1 RAB3IL1 ELMO2 ZNF700 OGT ADAM28 CALU IQCB1 USF1 DCTD FSCN1 HMGXB4 FGR CNDP2 CERS2 BMAL1 GNG2 RPL28 SIPA1L2 ARHGEF12 TMX3 PHF21A FAM168A CCDC90B SASH1 FLI1 DCAF11 GMPPA IFI44 PWWP2A ZC3H14 CLDN2 CRISPLD2 SLC25A3 MTUS1 TM2D1 ZNRF2 ZNF844 GALNT18 GSTT1 FMNL1 METAP1 EIF2B1 SLC25A53 PTBP1 RPL3 OPHN1 CYB5D2 GMNN LIMCH1 CADPS2 MYO6 SAE1 SNX14 SSU72 AKR1B1 WLS DNALI1 H2BC26 SIK3 SLC38A9 TSPAN4 PARP12 ZNF217 TMEM184C AGAP1 MAFG REST DAPP1 PKIG SHPK IL2RA EMP2 PURA MRFAP1 GABRP HNRNPL TAF11 YWHAH RELL1 BIN3 SPARCL1 ATPAF1 ING3 CIZ1 MRPL55 PCDH1 HIP1 DAPK3 CYP3A5 NUB1 FAM114A2 KTI12 PLVAP LST1 RBM4 UAP1 EIPR1 RABL3 CMTM7 MARK3 ITLN1 COPZ2 APEX1 METTL21A CD3D TRPV2 ACVR1B CYP7B1 ZNF281 SNX1 GPS2 PLPP5 PATJ BCL2 PSPC1 RGS19 MSANTD3 GPC1 INS-IGF2 KEAP1 KDM5C PDE8A DGKA TSPAN15 ADGRG6 FADD PSMG4 CLIP4 CLDN12 PAK4 ATP11C TRIM47 ZNF302 H3C13 MTF2 ATP2C1 SBNO2 THOC2 ATAD1 NUDT16 UNC13B LPCAT4 ZNF331 PPP3CA BABAM2 REX1BD CPSF6 DTD1 NDC1 CAVIN1 BTN3A1 STAT5A SLC16A9 MGAT5 MRRF NFAT5 RELCH DVL2 PITHD1 EFTUD2 VSIG4 PAXX DLG1 HNRNPD CIMAP1B NPL SPG7 MINPP1 CTTNBP2NL RPL15 ZNF143 FAM120B SNAPC5 COMMD10 RPS6KA4 TMEM170A ZHX1 SNX17 POLR1B TRIP12 IFFO2 RTL8A PALM2AKAP2 PLD2 PRMT1 PARVG G3BP1 CDKN2AIP PRXL2C CA9 ZC3HAV1 ZZEF1 HCCS WDR12 ZBTB20 KDM5D MVP SRSF2 HPCAL1 NOL3 RUNX3 TNFRSF11B CHIC2 ECHDC3 SLC25A43 ASCC3 EIF4E XPO7 TAMALIN RHBDF2 MED25 ENOPH1 PIK3IP1 TBC1D5 FHIP1B PLBD2 AP1B1 HNRNPF RNF25 ATPAF2 UQCC4 TBC1D9 AP2B1 PRMT6 ACSS3 POLR1D IGFLR1 HOMER3 WIPF2 XPNPEP1 SLC30A6 DOK2 GCNT3 KLF5 YAP1 AGO3 STX7 BATF CTBP2 TMX2 KHDC4 COQ2 GAS6 INHBC TRMT11 CCDC71L APBA3 PYM1 CACNA1H ITIH4 ELOC H2AJ TUBB2A MORF4L2 NRBP1 ALG11 TFAM PABPC4 TLR1 VPS13A ZMYND8 MRPL42 SLX1B PIAS1 CYBRD1 NOTCH3 SLC1A3 EIF4ENIF1 GABPB1 DHCR7 FUT8 PCYT1A GSTA4 IFT20 CRAT GAA BCL6 FNIP2 SELE SMAGP SLC39A14 BTBD6 SRSF10 PHLPP1 ALAS1 KMT5B RANBP9 PTGER2 HES4 MINK1 CASP6 ZMIZ2 GID8 PUSL1 LEPR TMEM54 NOSTRIN TRIM15 IDS ZBTB7B KDM4A APOBEC3C ACE2 AEBP2 LAD1 ARHGAP4 UTP14A PLAAT3 FRRS1 ENPP2 RHEB AMZ2 CD40 INHBB NUDT9 ORC3 CUTC ACLY ZNRD2 SFN VMA22 USP39 PAN2 ATE1 TYW3 PXK TANGO6 RPA2 CD38 SF1 CLN8 UCK2 ID1 SUCLA2 TWF2 CD99L2 PITPNC1 ACE INIP C17orf58 MRPL52 TCAF1 WDR33 TM2D2 RNASEH2B SIGLEC14 DDX49 POLR1F WDR13 RABGEF1 GORASP2 PTPA COL4A2 ALDH3B1 PPP4R1 VWA1 ZNF609 HP1BP3 ZNF410 TFCP2 NAGK SLC16A7 SLC15A3 TMEM234 DTYMK AFMID NPEPL1 CSNK1A1 PBDC1 LIMD1 PLPP2 PHLDB1 EOLA1 PELO RNASEH1 KYAT3 IGLL5 GSK3A BBX THAP11 MAP3K3 FRG1 PCOLCE EIF6 RPUSD4 MRPS12 FRK CHRAC1 CXXC5 MUC6 GNPDA1 DGUOK ANAPC11 HNF1B LMAN2 GFOD2 NAE1 NDUFA8 BACE2 FOXRED1 PPP2R2A CCS LARP4 DCAF7 MLH1 DOP1A BLOC1S4 HELZ ODC1 PLIN3 ACVRL1 TFPT AAGAB PIK3AP1 LAIR1 C1orf50 EIF5A HMGN3 GIMAP8 ANKRD11 ARID5A SUOX TERF2IP SLC38A6 CLPTM1 PLEKHB2 DNAJC22 LY86 UBALD2 GIPC1 INTS14 MOB1A TRAPPC2L TRIM21 MFF COMTD1 CCNC CTSW SLC25A29 AFDN KIAA1671 XAB2 PCMT1 UTRN STUB1 ABHD18 MFAP3 RRP12 RCBTB1 INTS7 RNF34 RNF113A CRIP2 STEEP1 ABHD16A TMEM47 SZT2 ICE1 UBA3 EXOSC6 TEN1 GSPT2 GASK1B CAPN1 RAPGEF2 ARHGAP9 MGA GTF3C6 URI1 SH3KBP1 NAAA OVCA2 NDUFAF7 ITM2A SCRN1 SLC30A5 PEX11B CUTA IPO11 SMIM12 BDP1 SIGLEC1 PGCKA1 FGD2 ECPAS EXOSC10 TRNP1 LEPROT ZFAND2B ITGB8 BOLA3 GGA3 THOC6 FOSB FZD6 POLR1H ACOT8 ECD MAP1LC3A LONRF1 NSMCE3 ADAMTS4 POFUT4 CLCN3 REG1A PLEKHA2 FIG4 PNKD PRPS1 ANKRD17 TP53BP1 IMPA1 SVBP VPS54 PWP2 SLC7A6 PAN3 PREP DCK H2BC15 RAB5IF SIPA1 ARID1A MGAT1 TMC8 METRN ACD RARRES1 TAGLN LZIC RSRC1 SMAD7 ZBTB48 RAB11FIP5 PHF23 FUOM POLD3 TMEM164 ENG PEX11A RXYLT1 GNG11 ZNF655 SENP5 PLEKHO1 PUM1 VIRMA APBB3 TUSC1 CEP57 ADGRA3 TTC19 GAR1 ZNF800 RAP1GAP LRRC8A YPEL3 TRPC4AP CASK THEMIS2 PHTF2 NUDT12 HUWE1 PTPRH XPO4 ANKMY2 MCM5 DPY19L3 CARD8 ALDH1A2 ATG4A SMAD2 PALLD CDC50A RRP9 SPRY2 CIAO2B NT5DC1 EEFSEC VHL PDE6D NPRL2 MAML1 MCAM ZMAT3 AKT2 AHCYL1 DCAF13 YIPF4 EHBP1L1 ZNHIT1 CEP120 PIK3R3 TIPARP PON2 SHISA5 HTRA2 PARL JMJD4 SLC66A3 KLHL11 USP11 ARG2 MRPL28 EPB41L2 RPAIN ITGAL SLC38A1 DDX3X TMEM243 SLC46A1 KDM6A SYT12 ERAP1 BEX3 DUOXA2 SELPLG PHPT1 DYNLT4 SNX5 TOR2A BTF3L4 NUP35 ZNF26 ICOSLG SYVN1 DGLUCY MSH2 LYSMD2 IFI27L2 SLC35A3 NIPSNAP1 C11orf24 TMA16 CYBC1 GLG1 GPRIN3 TSPAN14 GUCY1B1 MMP19 CLEC7A HLTF MAP3K20 ZMYM2 PRPF19 PPP4R3A TIMM21 GLIPR1 CDK5RAP2 PDCD1LG2 CNPPD1 SLC31A2 MTO1 SRSF8 MUC5B ITGA4 PIGM FBXO45 TOMM40 INPP5B MFSD8 TOR1AIP2 MS4A7 MYO10 PHKA2 FAM89A CCNL1 PITPNM1 CLK3 ZNF394 ZNHIT2 ARHGAP25 H2AZ2 CHAMP1 PPP1R18 BAK1 BICC1 IFIH1 FBXW7 CHSY1 LMO4 TEX10 SUCLG2 PANK3 MACROH2A1 SCAF8 GIMAP6 B3GNT7 HAUS4 NHERF2 NDUFV3 CD151 PGRMC2 SUSD1 BDH1 PLIN2 CIDEB MRPS31 ADRB2 NRP2 XPA LHFPL2 POLR3F CLDN10 IFT57 MSH3 PRORP RGN HPF1 MECP2 MAN2C1 ZDHHC16 MED28 RPL36A TENT4A SLC25A32 DDX19A SLC44A4 TUBE1 GARRE1 REEP4 EOLA2 ARAF CALD1 HILPDA PRNP DENND2D FARP1 AFF1 FASTKD4 ZNF746 MAP3K7 ATP2A3 RPAP2 VPS41 C7orf25 TNFRSF21 KBTBD4 NAA30 IL16 AIM2 SP1 LNPEP CAPN10 TMEM230 NUDCD2 RWDD4 STK11IP SCIMP ZNF335 YTHDF2 RCC1L HSPA14 CFAP36 UBE2M FBXW11 SLC25A4 COX6C DHX32 RAMP2 TRA2A ITM2C ETV5 EML2 IMPACT NPDC1 GPBP1 SLC9B2 CD7 TMEM45A AKR7A3 MYL9 SYNE2 UBXN8 SALL1 CHM NDRG3 NBL1 LGALS8 IL2RB KATNA1 NAGA STK38 ZNF598 MAN2B1 PHACTR2 FGFR1OP2 MRGBP GDI1 CPTP TMEM254 RRAS MCFD2 CYP3A4 NTAN1 ARMH3 TOR4A MTRR EHD4 COA5 PLCB2 IGFBP5 FZD1 SNU13 APEX2 MCPH1 FAHD2A TMEM38B ELAC2 AP3M1 ITGAM IMPA2 IL10 TANC1 CRCP ANKRD37 CCN2 MYO9B MPLKIP DAXX LCMT1 METTL9 TEP1 ZNF608 TACC1 FOLR2 ELOA RANBP6 VMO1 GZMA MRPL53 FBXO6 CD209 SLC23A2 CNEP1R1 TNKS RFFL MTMR3 NUMA1 PDK2 SEC24D CMKLR1 TM2D3 PPIP5K2 CHFR SERPINE1 EAF2 ATP5F1D NT5C3A SAV1 DMAC1 ZFAND6 WIPF1 RAB6A VPS8 SMG8 SZRD1 ARL6IP4 NPEPPS COPB1 ENC1 MCRIP2 PRKRA TBL2 FAM43A MACF1 U2SURP LMBR1 RAN METTL17 ARL15 DPY19L1 LILRB4 SETX PAM16 SMN2 GTF3C1 ZNF706 PRIMPOL KANSL1 STIM2 RELT MAGEH1 PABIR1 CHST11 SASH3 SLC33A1 RSRC2 ANAPC15 CFHR3 NIPSNAP3A ISCA2 ZFYVE27 MFGE8 PPP2R5E ACCS SMARCC1 FAIM FES DYNC2LI1 UNC13D MTFP1 RUNX1 SMURF2 NUP37 FRMD8 ABCC1 RBM23 DNAJB12 NCAPH2 RFC1 PPP1R21 UHRF2 LENG9 RAD23B FMNL2 TAF12 TTC1 MBD2 SMG7 DNAAF5 CARD6 PRDX4 RPL31 GCLM TYROBP C4A BCAP31 SEC24B UBE2Q2 CCDC91 OTUD5 MSR1 EBI3 IPO8 ZNF627 PSMA1 TIAL1 PCBP2 RALY POGZ PDZK1IP1 CDK6 TACO1 SH3D19 SIGLEC7 DPM2 CANT1 MIX23 MAP3K6 CD274 ARMCX6 VPS37A BECN1 ENKD1 NUP42 SP140L MRPS33 RBM38 TRAPPC11 MPHOSPH10 TTC3 DAGLB ADPRS SLC12A2 CASP3 SCML1 ITK NIPBL LEMD3 MAD2L2 ANAPC4 PCBP4 KANSL3 HSPB8 RNF4 ZBTB25 LARS2 RBM12 NOC2L SLC25A19 DHRS7B SECTM1 MRPS30 ACTR3C NMI IFI35 PLEC WRN PIK3C3 SARS2 HECA SFRP5 INPP5D VWA5A KHNYN TRIM2 IRF7 NAT9 GMCL1 LSM1 METTL26 ZC3H18 UQCC2 HBS1L RRAGD RHPN2 ASB1 RASSF2 CDKN1C YTHDF1 GNB4 SIGLEC9 STARD5 AP4B1 MOB3C FXYD3 KLHL5 RASAL2 TSFM SEC22C RASA2 CHD1L DLGAP4 PDE12 CARD19 NAA16 BIVM E2F4 FUT4 CAPN12 H2BC13 TDRD3 ALKBH3 RPL9 ZFP36L1 G6PC1 AGA ORAI1 CDC42BPA LBH MSANTD2 LILRA3 KCNK1 YY1 ZRANB1 SLC4A7 ARPC5L INTS6 UBE2J2 VSIG2 CTDSP1 B3GAT3 ZNF280D LIN54 SCAMP3 FARP2 SESN2 TRPV4 SYMPK CCNH FAF1 TIPE2 GGPS1 MAN1C1 IRF3 CCDC22 ELL PMM2 PSMD11 CHST4 NHLRC3 GKAP1 RNF216 TAB2 TBXAS1 COG5 ILRUN LIMA1 LITAF MRC2 CBX5 FOXK2 MS4A6A HYAL1 TRIM24 ZCCHC9 TTC39B LANCL1 GIT2 CCL16 POLR1C PTK2B ABI2 GRK6 MYO1D APH1B PTPRM TSR1 LSM10 MDFIC OXSM ABTB2 CD80 SIK2 PSMD10 BLOC1S5 LYPLA1 IFIT3 SERPINH1 KLF11 SGK1 NFKBIE NSMCE4A RASSF1 NTPCR DNAJC19 MAPK8 MIS12 ACP1 COPS7A GZMM HCFC2 ST3GAL5 ZNF460 TRPT1 PDF POLR2D RASSF9 SERBP1 CEP170B ALG6 COG7 SLC25A38 STX18 DTX4 SNX10 BAALC SLC6A8 ALG13 ATRAID TDRD7 CD180 PEF1 CBX4 MAFF CAMKK2 NT5C3B SIPA1L1 FGF23 FHOD1 STRN4 CD33 RNF185 TIMM13 EMC1 DTD2 CTBP1 SLMAP CDK2AP1 RHOT2 TAP2 CD58 TPPP3 TAF1 UBE3A MLX GUSB UBQLN1 PTP4A2 ASAH1 DYNLL1 NUP160 ZNF626 THAP3 AXIN1 SDF2 DUOX2 KRT8 CHD8 PPFIBP1 NKIRAS2 NPC1L1 UNC93B1 BARD1 PDCL ZDHHC17 CD300A IL32 EIF3F CSNK1D RAD23A RALA SNTB2 SIRAL1 POLD4 SLC5A6 ARSA TRAFD1 TRIM35 MCMBP MOSPD3 AXL DPH5 BTAF1 OSGEP BMERB1 RHNO1 AKNA PPARGC1A TRMT2A CSTF2T GRSF1 FAM168B BUD13 ANAPC1 GPRC5B RPL13A AGTR1 ANXA13 BRF2 PIK3CD SIRT2 TXNRD1 CLDN23 AGFG1 MED23 GFER TERF2 SFXN4 SAMD4B C2CD4B HNRNPLL IREB2 XPR1 NDST2 STMN1 ARHGEF6 EBNA1BP2 EHBP1 NFKBIB MYO5C CLEC16A ALDOC WDR72 CREM SARNP ME1 NIPA1 LAMC2 CHCHD5 HNRNPC SNX8 MIPEP TUSC2 CD72 PLLP CDK2 CASP9 AMBRA1 NOL6 PNPLA8 RIPK2 ZDHHC21 TRIM26 FNBP4 DENND1B PGP ALDOA CBLL1 AJUBA NUP85 PIEZO1 SMCO4 SUN1 ID3 SLC49A3 KMT2A TMEM18 CCZ1 PICK1 LAGE3 PNMA1 COX14 RHOF MAP1S VGLL4 KIF13B HDHD5 WDR7 RNASEL FXYD2 NDUFAF4 PMP22 CGAS RGS4 KIAA0232 MFSD6 LCK PDS5A SLCO4A1 ATG2B SLC66A1 GJA1 SPP1 COPS8 PAIP1 CTNND1 MRPL4 EMC6 SNURF UBL5 EFNB1 SMAP2 OBI1 PHLDA2 ILK IP6K2 DHX30 CHCHD4 KLHL6 ZBTB7A CYP2J2 CLP1 ZNF638 ITGA3 FAM234A RAB28 RANBP1 GGCT H2BC11 APPL1 RTN4 LIMS1 KNSTRN CTBS WDR36 MILR1 FUBP3 SNX12 ARHGAP1 LUZP1 SCAMP2 MRPL46 PAQR3 MTMR14 TCTN1 ORMDL1 USP22 MAP7D1 CALHM6 TRIB2 ABI3 MB21D2 RNPS1 PCGF5 CFTR TGFB3 MED7 SLC12A8 DDX31 MAF UPRT SIAE IFT74 TMEM64 ELP3 STYXL1 RIOX2 GALNT7 CEPT1 MBNL2 CCND3 LILRB2 ITGA2 HSPA4L NR4A2 FGF21 NAGPA PRPF4 NUP98 CAPN15 KPNA5 SACK1G MARCKSL1 SLC9A1 RPS6KA3 KIAA1191 RASEF TGM2 MRPS2 SESN1 MST1 DNMBP SHC1 IFT80 MICU3
Column: SCT3-6-0807-s003.xlsx-2082_mRNAs-Supplementary_Table_4_List_of_mRNAs_specifically_expressed_in_both_Ep_CIR_and_Ep_HCC
Caption: Supporting Information Table 4  Click here for additional data file

Paper: PMC5442787
